Paper: PMC9713469
Source: Rummagene, which extracts columns of genes from supplementary tables. Genes are given as human symbols even where the study used another organism, and not in the table's order.

Column: CMMM2022-7994425.nxml--Name; CMMM2022-7994425.pdf-8-Name
Caption: 175 edges. According to the final values of BC, CC, EC, DC, and LAC (**Table 2**)  The final values of BC, CC, EC, DC, and LAC in core networkTP53SRCESR1HSP90AA1MYCJUNMAPK1CDKN1AAKT1CCND1EGFR
Genes (11): MYC, AKT1, MAPK1, JUN, CCND1, CDKN1A, HSP90AA1, TP53, SRC, ESR1, EGFR

Column: 7994425.f1.docx-0-Target
Caption: Supplement table 1: active ingredients and corresponding targets  Click here for additional data file
Genes (64): AKT1, MET, HPGDS, MMP13, CDKN1A, KDR, ESRRA, JAK2, JUN, ERBB2, EGFR, PLK1, MAPK8, OPRM1, TP53, BMP2, VDR, PCNA, ICAM1, FGFR2, AKT2, PPARG, CASP9, GSK3B, HRAS, MDM2, CHEK1, XIAP, RNASE3, MMP1, IGF1R, MMP3, MMP9, MMP2, ARF1, RB1, SRC, CASP3, ANXA5, ESR2, CDK4, NR1I3, CDK6, CCNB1, GSTP1, FGFR1, RELA, ESR1, ERBB4, MAPK1, RAF1, MCL1, RAC1, BMP7, PTK2, HSP90AA1, NR3C1, DHFR, CCND1, MAPK14, NR1I2, GSTM1, PTGS2, PARP1

Column: 7994425.f1.docx-0-Target_1
Caption: Supplement table 1: active ingredients and corresponding targets  Click here for additional data file
Genes (83): EGFR, ANXA5, IL1A, MMP2, IL1B, MMP9, FGFR1, RAF1, RAC1, IGF1R, BMP7, HSP90AA1, ESR1, CASP8, AHSA1, PPARG, MET, CASP9, SPP1, IGF2, ESRRA, RUNX2, CYP3A4, FOS, NR1I2, IGFBP3, BCL2, E2F2, BAX, RNASE3, NR3C1, CXCL8, JAK2, CCL2, FGFR2, CHEK1, JUN, KDR, MAPK8, RELA, RB1, MDM2, BMP2, ARF1, VDR, HSF1, MMP13, PARP1, CDKN1A, MAPK14, GSTM1, PTK2, CCNB1, ESR2, ICAM1, HIF1A, MMP3, XIAP, MAPK1, PTGS2, TP53, GSK3B, CAV1, CHEK2, AKT1, CASP3, ERBB4, PLK1, E2F1, CDK6, SRC, HPGDS, HSPA5, NR1I3, ERBB2, MYC, HRAS, MMP1, CCND1, DHFR, HAS2, AKT2, GSTP1

Column: 7994425.f1.docx-0-Target_2
Caption: Supplement table 1: active ingredients and corresponding targets  Click here for additional data file
Genes (52): BMP2, NR3C1, ESR1, MMP3, PLK1, ESRRA, PARP1, MAPK1, FGFR1, MMP2, GSTP1, ARF1, HSP90AA1, XIAP, FGFR2, MMP13, JAK2, HRAS, SRC, RAF1, PTGS2, EGFR, MMP9, MAPK8, MMP1, RAC1, CHEK1, NR1I3, DHFR, BMP7, MDM2, HPGDS, VDR, RNASE3, AKT1, CDK6, MAPK14, GSTM1, AKT2, PPARG, PTK2, KDR, NR1I2, ESR2, ERBB4, IGF1R, GSK3B, MET, CASP3, RELA, SPARC, ANXA5

Column: 7994425.f1.docx-0-Target_3
Caption: Supplement table 1: active ingredients and corresponding targets  Click here for additional data file
Genes (55): CASP3, MMP3, ESR2, MAPK8, VDR, DHFR, XIAP, AKT1, HRAS, PPARG, BAX, PTGS2, SRC, CASP8, MAPK1, FGFR2, MMP1, MMP9, NR1I3, RAC1, MET, HSP90AA1, ANXA5, KDR, ESR1, RNASE3, MAPK14, HPGDS, OPRM1, MMP13, PARP1, FGFR1, MMP2, GSTM1, PLK1, JUN, EGFR, JAK2, AKT2, CHEK1, IGF1R, GSTP1, MDM2, CDK6, BCL2, ESRRA, ARF1, CASP9, BMP2, BMP7, NR1I2, PTK2, ERBB4, NR3C1, GSK3B

Column: 7994425.f1.docx-0-Target_4
Caption: Supplement table 1: active ingredients and corresponding targets  Click here for additional data file
Genes (48): GSK3B, MAPK8, KDR, RAF1, MET, CDK6, ANXA5, FGFR2, MDM2, MAPK14, AKT1, EGFR, GSTP1, ERBB4, CASP3, MMP1, BMP2, MMP2, MMP13, VDR, PARP1, MAPK1, XIAP, HPGDS, PPARG, RNASE3, AKT2, SRC, ESR1, GSTM1, MMP3, ESRRA, MMP9, RAC1, PLK1, NR1I3, DHFR, NR3C1, NR1I2, FGFR1, PTGS2, JAK2, CHEK1, IGF1R, ESR2, HSP90AA1, JUN, HRAS

Column: 7994425.f1.docx-0-Target_5
Caption: Supplement table 1: active ingredients and corresponding targets  Click here for additional data file
Genes (58): BMP2, HSP90AA1, CHEK1, PPARG, KDR, NR1I2, FGFR2, PTGS2, RELA, RAC1, AKT1, NR3C1, AKT2, SRC, PARP1, MAPK8, EGFR, CDKN1A, ARF1, PTK2, ANXA5, RAF1, ESR1, FASN, MAPK14, GSK3B, PLK1, GSTP1, FGFR1, MMP3, HRAS, DHFR, JAK2, CASP8, CDK6, ESR2, BCL2, MDM2, RNASE3, MAPK1, BAX, ESRRA, ERBB4, MMP13, MET, XIAP, VDR, CASP3, OPRM1, BMP7, NR1I3, IGF1R, GSTM1, HPGDS, MMP2, MMP9, TP53, MMP1
